Paper: PMC3525561
Source: Rummagene, which extracts columns of genes from supplementary tables. Genes are given as human symbols even where the study used another organism, and not in the table's order.

Column: pone.0052335.s002.xls-Sheet1-Symbol
Caption: analyzing 84 ECM related genes, 5 control genes and positive and negative control wells (**Table S1**)  ECM genes PCR array. (XLS)  Click here for additional data file
Genes (89): SPP1, MMP13, ITGA2, CDH1, MMP11, CCN2, SPG7, MMP8, CNTN1, CD44, RPL13A, ACTB, COL6A2, MMP9, ITGAM, COL6A1, VCAN, THBS2, TIMP2, ITGAL, MMP16, COL15A1, ITGA6, COL12A1, MMP14, SELP, ADAMTS8, ITGAV, ADAMTS13, MMP7, SPARC, COL11A1, ITGA3, SELE, ITGA4, ITGB5, ITGA7, COL4A2, MMP15, ITGB3, VTN, VCAM1, ANOS1, COL5A1, FN1, LAMC1, TGFBI, ITGA8, ITGB2, MMP10, COL14A1, ITGA5, GAPDH, ADAMTS1, SGCE, CLEC3B, SELL, THBS1, COL16A1, TIMP1, CTNND1, PECAM1, ITGB4, LAMA1, ECM1, CTNNB1, THBS3, TIMP3, ITGB1, NCAM1, ITGA1, COL7A1, MMP2, ICAM1, B2M, COL8A1, COL1A1, MMP12, LAMA3, LAMB1, TNC, LAMB3, MMP3, CTNND2, HPRT1, MMP1, CTNNA1, LAMA2, HAS1

Column: pone.0052335.s005.xls-Sheet1-KNS_42_cell_line
Caption: (TIMPs) and thrombospondin 1. A full list of differentially expressed genes is provided in **Table S4**  Full list genes differentially expressed ECM arrays. (XLS)  Click here for additional data file
Genes (60): CTNNB1, SPG7, MMP7, ICAM1, COL16A1, VTN, COL6A1, GAPDH, MMP1, CNTN1, ITGAL, ITGB3, HPRT1, ADAMTS13, TIMP1, THBS3, THBS2, THBS1, ITGA8, MMP3, TGFBI, CTNND1, LAMB3, ADAMTS8, ITGB4, ITGA7, HAS1, CCN2, SELP, SPARC, VCAM1, MMP15, FN1, MMP14, COL7A1, ADAMTS1, COL14A1, MMP11, SELL, ITGA3, COL6A2, VCAN, COL11A1, ITGA1, RPL13A, COL1A1, ITGA4, LAMB1, MMP10, ITGB5, TIMP2, LAMA2, ITGA6, MMP9, SPP1, ITGA5, CDH1, SELE, ECM1, ITGB1

Column: pone.0052335.s005.xls-Sheet1-U87_cell_line
Genes (35): ITGA6, ITGB3, ITGA2, ITGA7, ECM1, HAS1, CTNND2, ITGAM, MMP10, THBS2, ADAMTS13, MMP2, COL4A2, ICAM1, VTN, PECAM1, MMP13, CCN2, COL7A1, CNTN1, COL5A1, LAMA2, MMP9, CTNND1, ITGA5, LAMB3, MMP16, ADAMTS1, CTNNB1, SELL, SELP, THBS1, ITGA1, LAMA1, MMP12

Column: pone.0052335.s007.xls-Sheet1-Gene_Symbol
Caption: also listed in Table 1 with a full list of differentially expressed probes in **Table S6**  Full list genes differentially expressed KNS42 3d vs. 2d. (XLS)  Click here for additional data file
Genes (1286): SRSF3, DCAF7, NEK2, PRPS1, IFNLR1, TXN2, VXN, C1RL, GCC2, CDCA8, TUBA1B, S100A6, EDRF1, DNAH14, TSLP, PSMB7, TIMCC, NCAPD3, TAF9B, TESPA1, TLR4, MCM2, ARF6, PPP1R3B, DCN, TOPBP1, FOXN3, ZNF273, MKI67, CAB39, IFT70A, ZNF84, TMPO, KNL1, PRRG4, DCTD, ITGB1BP1, IL11, PAM, DLG5, BTG3, ZRANB1, FAM32A, GNPTAB, C4orf46, SLC16A4, NF1, PRMT6, CTSB, THADA, CDC25C, DYNC1H1, ARHGEF26, CCDC85B, GLS, PIMREG, CFAP96, ICAM1, CYP3A5, ARGLU1, ZNF561, OIP5, PGM2L1, TPM1, RETREG1, CAVIN1, C18orf54, SYNGAP1, VCAN, DAPL1, FNTB, SLC22A23, PPM1G, GATA3, DPH2, SKP2, PTP4A2, FBXO5, USF2, DTL, TPX2, GSTA4, POLR2D, LARP4, MT1X, PLK4, SLC44A3, HNMT, NMU, SH2B3, TFRC, DEPDC1, TMPRSS3, STIL, RBMX, PHF1, EIF1B, DDIT4L, CKS1B, ZBTB4, ZCWPW2, WLS, CEP19, CFAP70, RSBN1, RSAD1, FEN1, EVA1C, G2E3, COIL, NCAPH, ZNF367, CEMIP, LANCL2, ZNRF1, ZSWIM5, TLCD1, GRM1, ALS2, AHCY, SAMD4A, HTR1F, FAM20C, PDXP, TMF1, NFKBIE, SYT11, CAPN3, FBXW10, CHGB, DHX15, SPMIP4, SMIM14, AZI2, CLRN1, PODXL, SLN, SETDB2, CHKA, RAB1A, MCM3, MINDY1, RPS2, RBM12, TMEM132A, SRSF1, NEDD4L, WFDC6, CLEC2B, H2AC6, NAT9, PDE4DIP, RAB34, FARSB, AKR1B1, TYMS, RACGAP1, RNASEL, EDNRB, MAP3K12, ZNF44, RAB29, PON2, MTFR2, SNX5, FANCB, IL24, PHYH, ELAPOR1, GBP3, CHEK1, MT1G, C3, ERMN, PALLD, NDE1, PRRG1, ZBTB38, EPHB3, NDUFB2, IFIH1, THRB, TNFAIP8, NR2C1, BTN2A1, FANCI, NOL6, STAC, SFT2D1, MRPL30, DYNLT1, NRP1, RPRD1A, AGT, GRHL3, FAM107B, FAM110C, CKAP2L, MCF2, C6orf52, RRM1, MLLT10, RUVBL2, IRF2BPL, CHN2, GINS2, ZBTB21, PHLDA1, PBK, DDAH1, TUG1, CDKN3, DRAM1, SNRPD2, TRMT5, CDS2, SPC24, GEM, HMBS, NEIL3, VSTM2A, EIF4G2, NUP160, MAPT, MGAT2, RNF217, PRKD3, CNTN3, PHF19, PINK1, RPL26L1, FBXO6, CD164, SCUBE2, H2AZ2, SNRPB, DNER, PRSS23, WTAP, PRMT2, YWHAZ, SKA1, STK24, TM2D3, STOM, YPEL2, SSR1, CASP12, GJC1, QPRT, FDFT1, ADGRF4, IKBKB, CITED1, TUFT1, SYNE2, ATP6V1E1, PPP2R5D, SEC11A, SPP1, MSH3, RRM2, RAD17, FRMD8, TXLNB, FGFR1, TPPP, LIPA, VPS8, FTH1, CHMP5, MGST1, MIS18A, LMBRD1, WASF2, TIMM8B, MNS1, CEBPB, GPN1, MED11, HILPDA, ODC1, PCGF5, EIF6, IL1R2, UQCR10, STAP2, SCN9A, ZNF277, AGFG2, TMEFF1, RBBP7, SERPINI1, DHFR, LAMP1, UGT8, DEPDC5, BRWD1, DSE, TXNRD2, CCN1, DLD, LIG1, ZNF551, CHML, RAB43, RECK, COX11, CPED1, EIF2AK3, PCDH18, SERPINB2, H2BC12, ATP1B3, MXD3, LCA5, HMGB3, SAPCD2, SYNJ1, HGF, ITM2B, DTD1, JAK2, SRGN, TTBK2, FLNB, CNPY4, TNFRSF12A, PSAP, CHI3L1, LDAH, ARHGAP29, C1S, PLAAT4, KIF4A, CFAP157, GRAMD1C, PSENEN, FANCG, BEX3, NR2F1, SPARC, TRAFD1, DHX32, ZBTB18, ADD3, MYO10, GALNT3, ELF4, PNRC2, FAM171B, SOBP, CTSC, SSRP1, NR2C2AP, LRRN4CL, MACROH2A1, CALN1, NAMPT, LMO3, SLC2A13, UBE2A, ZNF519, GLB1L3, PDE7B, ZMYM6, FDCSP, ZNF235, ZNF256, PPP2R5B, NLN, RC3H2, LEPROT, CST5, RAD52, BRCA1, EWSR1, ATRAID, SLC9A8, HELLS, NUF2, LIN7B, MT1H, ZNF784, NUP210, BUB1B, SLC11A2, ISCU, UGCG, SYT17, INTU, RAB31, HDAC9, ST3GAL5, ARHGAP11A, CYP3A7, BIRC5, FAM135A, NRP2, DCUN1D4, TRIM6, PCMTD2, TRIM13, TDRD6, RASA3, RPL30, DDB1, NFE2L2, PRMT2IP, BAG5, ENAH, ID3, RFC3, C1R, CDCA7, H2AZ1, MGAT4B, FRMD3, OMA1, HOOK2, HOXB5, ACSL3, RAB9A, HPS1, C3orf62, HSPA4, NMRK1, CKAP2, RPL8, CASP2, BLMH, RTTN, AARSD1, EHD3, SLC5A3, SNRNP200, CKS2, AJUBA, AKR1C2, CDH6, PARP2, TKT, UBL3, RFC5, SLC9A9, VIP, IFRD2, SSTR2, CRACD, MCM6, ADARB1, VMA22, ACSL5, POLR1D, HMGN2, AK5, ZBTB1, DTX3L, THOP1, GPR137B, KIRREL1, GLCCI1, SAE1, CTNNAL1, ZNF565, VGF, PRXL2A, SLC26A11, AP3B1, ATOH8, SDC2, FAM222B, STARD4, PABPC4, MYH10, AKNAD1, ZNF24, RBM15, ACOT7, HMGB1, STX4, ZWILCH, RPL35, CXCL2, PFKFB2, LAMTOR5, OTUD4, ITGB5, ZNF606, ANGPTL4, BAG1, RANBP3L, ZNF268, ALG13, RBKS, MINDY3, TMTC2, SLIT3, ATP6V1C1, MYADM, ASPM, RAD54L, MAB21L3, PPP2R2A, RGL2, FAS, CCL8, ALDH3B1, NSMAF, SEPHS1, B2M, ATAD2, LIMK2, EIF3J, ASCL1, CHFR, AUNIP, HACL1, NRBF2, CCDC47, APOE, NETO2, RHOBTB3, ISG20, POLE2, SQOR, ORC1, VPS41, TMEM230, CDH13, STX16, RDX, SEMA3A, AP1S2, XRCC2, SLC50A1, MRFAP1L1, TTK, RAB20, FAM161A, DNAJC28, MCM10, KCND2, PRP4K, PIM2, SACK1D, TFPI2, KIFC2, PURB, IL20, SAP30BP, ADAD1, ARF3, CDCA5, EIF1AX, CDKN2C, ABHD6, PARP14, CSF3, CPM, CENPF, CDCA3, GLTP, DEF8, ZNF785, TSC22D1, PTTG1, RPL13, ADORA2A, RPS20, AKR1C3, METTL23, C1GALT1C1, HMGCR, MED13, CCL20, DCAKD, CNOT6L, LSM3, MCM7, SIRT4, TSLIG3A, NFATC3, NFKBIA, SEMA5A, C12orf60, TOMM34, PARPBP, ELF1, AMIGO2, GEN1, ITGBL1, CTSS, APLN, GNB4, NSA2, STK36, EHF, TIA1, ZFYVE26, TMEM181, VSIR, KCNJ2, WDHD1, RPL4, PARP9, ZFAND2B, ENGASE, PRDM1, CD69, CP, TRIP11, C1orf216, GPC6, BTG1, ANKRD28, DST, ISG20L2, KLHDC2, CZIB, SIK1, FH, CA9, ARHGEF2, CRB1, RPL18, MCAM, KIF18B, DDIAS, SCG2, ORC6, MRPL54, SPRY1, CCNC, RBFOX2, HBP1, LOXL4, RAD51, SLCO1A2, CCDC34, EFNA1, HPRT1, EZH2, SLC25A27, TMED5, SLC12A2, SPAG5, FANCD2, NRGN, SMC2, CARD6, DHRS12, LIPT1, ACTG1, KIF14, C1orf226, FABP7, HNRNPA1, SP100, TSPO, FANK1, PTGR1, CENPM, CCNA2, CBX5, DNAJA3, ELAPOR2, RAB28, KCNE1, OGFRL1, GSPT2, NFE2L1, CD58, NCF2, ZBTB7A, LMNB2, CADM1, KIFC1, LMNB1, FMNL2, EIF2S3, APC, TMEM64, TMT1A, PAK6, KHDC1, C2orf42, ARHGEF39, ZNF32, HOXB7, RPS5, SYT14, PRPF4, UBE2C, ANLN, PSMC3IP, ZFYVE1, RPS6KC1, PRC1, FLG, HSP90AA1, SOD1, IL6, LRRC47, CCNB2, SELENOT, MELK, MITD1, IER3, SEPHS2, GLE1, CD63, PCM1, LRRN1, ZDHHC14, DHDH, LDLR, CLCN3, SELENOM, CTSF, HNRNPR, SEC13, PARP1, ATAD3A, ARID3A, CPE, LGALS8, KIF23, LIMA1, TMEM126B, TPPP3, CIT, STAM2, ING5, BOP1, MTMR2, SARAF, RORA, TCEAL8, POLE3, THAP2, SGO2, GINS1, BTBD8, VNN1, SKA2, FGFR3, IL1A, COA3, SHCBP1, DNAAF11, RIGI, SETD7, TMCC1, MRAS, KCTD21, LPIN2, PCMTD1, NUP37, MCM5, GLMP, TRIM14, CCNB3, TERF2, RNF32, PCOLCE2, SUPT7L, HSPBAP1, TAOK3, CENPN, MMP10, GFUS, TMSB15A, KCNB1, PEBP1, VPS26A, RANGRF, COL4A4, CDK12, FBXO21, RNASEH2A, TNFAIP3, LAMTOR3, UGGT1, PAQR3, EIF4EBP2, DPT, PFDN5, RPL7, IL1R1, SUMF1, PLD1, ECT2, CMC4, NPM1, EPB41L4B, HMMR, CYP1A1, PSMB1, PSMG2, IRF1, AURKA, SLC25A3, CLDN12, TDRKH, BORA, EQTN, SF3A3, ZCCHC10, FAM149B1, MND1, FADS1, BFSP1, LBH, RARS2, EMD, NAGA, LAMTOR2, CDC45, EIF3K, MMP1, CEP128, GALNT8, AFTPH, C20orf141, MEF2A, SFR1, KNTC1, KARS1, SERP1, TMEM140, CCDC93, CYSTM1, LMO4, NCAPG, RIPOR2, RAD51AP1, CENPK, CIP2A, SLC20A1, MDC1, NRXN3, BDH2, STMN1, FCAMR, RASAL2, LPXN, FAR2, IFIT5, SAT1, MANSC1, DYNC1I2, VPS13D, HRH1, ATRNL1, EGR1, KIF2C, VCL, ZFP1, RPS6KA3, DNAH7, PCNA, EPHB4, HNRNPD, CLSTN3, SLC17A5, NCOA3, KSR1, FRAT1, DTYMK, STOX1, SYT4, DNAJC12, C6orf58, PDK4, MTCL1, TOR3A, ACOT11, FOXF1, N4BP2L2, SOAT1, HAUS7, POLQ, NADK, CENPA, ECH1, MTCH1, BNIP3, GTSE1, DCT, BCL2A1, MSMO1, EIF3B, HEATR3, SMC1A, PECAM1, ASF1A, ARL6IP5, ANAPC13, NCAPG2, DUSP6, HSPD1, APRT, FHOD3, MON2, INTS7, SERPINE2, NOL4L, MAN2B2, RPL12, NFIA, SLC6A15, HNRNPC, ZNF586, CFLAR, EIF3D, BABAM2, SYS1, H2BC5, SDCCAG8, MOXD1, USP16, KIF11, CTNND2, PNKD, PA2G4, GALC, EREG, RIT1, CHPT1, FAF1, SASS6, DUT, CNST, FAT3, ERLEC1, MPV17, SERPINE1, SFRP4, UQCR11, PLS3, IDH3B, MSN, GPR155, SYNGR3, TRIOBP, CEP55, VCAM1, ILF3, ACBD5, NKIRAS1, ZNF157, RARRES1, ASB3, KHSRP, EIF2B4, ZSCAN32, TPD52L1, SKA3, ZNF544, PTPN12, FZD1, ATP6V0E1, GOLPH3L, GSAP, ACP1, SLC8A1, DHX33, SLC9D1, RCAN3, SART1, TTF1, BNIPL, STARD13, TCEAL1, PCLAF, KYNU, KIAA0513, AKR1C1, SRSF11, EEF1D, KLHL42, FOS, RNF128, HOMER3, PLD5, SCML1, ACAN, CGNL1, CAB39L, FRYL, SNX10, ACP5, SIGLEC10, PBXIP1, SELENOW, PLA2G4A, XRCC6, CCDC146, KDM5B, ZNF622, GRAMD2B, TUBB4B, ZNF85, RBBP6, IMMT, TK1, H2BC12L, IFIT2, IGF1, KCNMB1, MELTF, SOD2, EIF4E2, KLHL7, MAP3K20, POC1A, F11R, VCP, ALKBH2, DZIP3, UQCRB, SELE, HJURP, BCL9, IL1RN, ELMO1, EFR3B, LAS1L, LSM4, CCNE2, PNN, AKAP8L, GPATCH2L, CENPE, TDRD7, PIGV, PLAUR, TMEM43, GALNT1, CHAF1A, TOP2A, TOX4, ZNF396, CENPU, VAPA, TMBIM4, TMEM144, HES6, SASH1, SCN2A, MMP7, IFIT1, SND1, BIRC3, ZNF226, RPS14, TNKS2, AKR7A3, SLC10A4, ALPK2, COL11A1, DNASE1L1, ZSCAN21, CDC25A, URI1, ARMCX3, INTS6, KIDINS220, TWSG1, ZMYND19, SMG8, SLC2A6, PITPNC1, COTL1, POLR1E, UBR7, RPS3, HNRNPAB, TROAP, RPL10A, VANGL1, EMC8, MT1F, AGGF1, SMARCC1, FRMD4A, CCDC102B, DEPDC1B, ITPR1, MYBL2, FGF2, ARAF, KLHL5, PLEKHH2, ZNF789, PIM3, NUCKS1, IPO5, RNF111, RBM34, TMEM97, RNPS1, MKLN1, RNF146, DLGAP5, INSIG1, FLVCR1, PFAS, DIP2C, EPDR1, DEK, DUSP16, DNASE1, ANKRD12, CENPW, H2BC9, ATP9A, SET, ACACB, PABPN1, PTPRK, TMEM70, JCAD, SERTAD4, GLI3, CRYL1, OPRK1, MCM4, OXCT1, CNOT10, HMGB2, KANSL1L, TFDP1, CTC1, PTGS2, ZNF682, UTP4, SPAG16, TXLNA, PLP2, ASAH1, ANP32B, ARL1, NDUFA6, ARRDC2, WDR59, CDT1, GLO1, SERP2, CCNB1, PTBP1, HPSE, TNFAIP6, PI15, SFMBT1, CSF2, KIF15, TBC1D8B, UHRF1, ATL2, GLIPR2, MAP2K3, ZNF83, PLA2G4C, ZNF436, SPATA13, SMARCD2, MAP2K4, EBI3, KIF20A, TRIM72, CEP57, CDC20, SLC15A4, TCF7L2, WDR41, SEC16B, DHX40, RIMKLB, CXCL3, DENND4B, ADSL, LYN, KIF18A, MAD2L1, IFIT3, DIAPH3, PMM2, ENPP5, WBP11, AUTS2, GINS3, REXO2, FOXP1, TSGA10, TBC1D15, ADAMTS9, MREG, SPATS2, CDKN1B, MSH2, NUDC, CXCL8, WDSUB1, IRAK2, BRD3OS, PLXNA1, GCAT, KIF1B, TAMM41, ZNF706, CYP2E1, PSME4, NUSAP1, PLK2, RPL28, TMEM120A, COPZ2, TIMELESS, NDC80, MRPS6, TGFB1, FAN1, OGT, HRCT1, NSD2, ACTA2, MIS18BP1, IL1B, DUSP10, NT5C3B, SOX2, GPNMB, CATSPERE, GOT1, OGFOD3, WWC1, SLC35D1, PSD3, RBM4, RPL14, RMI2, RCL1, CDC6, GPX1, STAG2, ECHDC1, RPS16, LMNA, FBL, FBXL2, TUBB6, SMC5, GNAI1, ACTG2, GMPS, QDPR, ZNF385D, LACTB, SEH1L, TSPAN31, MYOCD, SHROOM3, MCPH1, TSPAN2, SAXO2, PCDH8, CDKL3, MFAP5, ILF2, H4C2, EXO1, PSMC5, CDC14A, FNDC3B, GJB2, NYAP1, FOXM1, NHLRC3, KREMEN1, VPS25, H2AX, ZKSCAN1, GABARAPL2, TCEAL9
